Paper: PMC3391592
Gene lists read by software from the paper's tables and supplementary files (Rummagene). Names were converted to human gene symbols, whatever the organism studied; row order is not kept.

Column: v1.xml-Table_1-Class_ID_Common_Name
Genes (6): C12orf57, C2, C4A, C3, C9, C7
